Gene lists read by software from the paper's tables and supplementary files (Rummagene). Names were converted to human gene symbols, whatever the organism studied; row order is not kept.

Genes (10): BMP2, CDKN2D, DKK1, GAPDH, IL6, MMP3, RB1, SOST, TCEAL1, TNFSF11
Column: 41598_2024_53400_MOESM1_ESM.docx-0-primer_sequences_used_in_qRT-PCR_1

Paper: PMC10858285
